Paper: PMC12591451
Gene lists read by software from the paper's tables and supplementary files (Rummagene). Names were converted to human gene symbols, whatever the organism studied; row order is not kept.

Column: ppat.1013667.s017.xlsx-Supplementary_Table_12-S12_Table_The_antimicrobial_genes_from_GO_database_and_cytokine_genes_used_in_this_study
Genes (630): IFIT1 UBE2N CD207 TRIM13 RNASE6 PRG2 NOS2 SPAG11B CXCL11 NMB DDIT4 NLRP9 DEFB124 IL13 IL37 TRIM52 ITGAX CCL5 LACRT ANG FGA CCL18 PLAC8 TLR3 UAP1 IL1A CCL13 IFIT1B TLR4 H2BC10 IL12A AGBL4 DEFA4 AZI2 SLC30A1 DDX1 GBP1 NFKB1 CLPB PRKD1 RARRES2 HCFC2 SFTPD CARD8 RAB1A TNFSF4 CCL7 CCL24 POLR3F DDX21 APOBEC3G STAT1 IFNW1 MAVS IL17RC CCL4 IL3 HP NOD1 HLA-E LYG1 GPR15LG SERINC5 STAB2 DEFB106A SLAMF8 IL24 TRIM35 LALBA IFNA1 CXCL1 TRIM27 SLPI NAIP MAP3K14 DEFB125 COTL1 IFNA6 BPIFA2 PMAIP1 HYAL2 RAB2B IFIH1 TRIM5 IFNL3 DEFB136 EPHA2 DEFB4A PLA2G2A CCL23 CX3CR1 TLR9 BST2 TLR2 ADAMTS5 TLR6 IFNA21 TNFRSF1A TRAF3 BPI ZG16 SPAG11A DUS2 DCD IL32 DEFB103A LCE3A TRIM6 RPS19 IL27 IL9 TRIM8 NDUFAF4 S100A9 RNF31 NLRP10 APOBEC3A CXCL2 USP18 IL7 IL2 DEFB135 PPP1R11 TFEB TRIM11 DEFA6 IFNA8 LBP ISG20 IL22 NOTCH2 CXCL13 AICDA DTX3L WFDC12 DDX60L DEFA1 IFNL1 FCN2 IL4 MAP3K7 TBKBP1 BCL3 IL12B SHC1 RNF185 POLR3K RSAD2 CXCL3 AKIRIN2 ARMC5 CCL2 MLKL CCL8 PTPRC IFNA5 CLEC4E TGFB3 IFNL4 NCR3LG1 IL11 IL34 NLRP6 GARIN5A IL26 CCL3 PYCARD CLEC4D LSM14A CCL11 AIMP1 GSDMB MPEG1 SCNN1B IL17F DEFB115 IL21 TREX1 NR1H4 PHB1 RNASE10 AKAP1 LYZL6 NCK1 TNFSF12 PRKRA MX1 IL5 ATAD3A SEMG2 DEFB112 SEH1L USP27X EIF2AK4 CST11 POLR3B GBP3 PGLYRP2 APOBEC3H LTB LTA CRCP PDE12 SPRR2A DEFB110 FGR IFI6 WFDC3 POLR3C TGFB1 RNASE13 DEFB134 TRIM56 PLA2G10 HRG RIPK3 BECN1 RIOK3 CEBPB ILF3 IL15 IL19 ZDHHC11 SLC9A9 IL17B USP20 IL17C SPON2 TRIM28 TRIM22 CCL25 FGB ZC3HAV1 IFNGR2 CD36 IRF9 IL17A EPX RPSA DEFB129 IL23R TRIM25 GNLY IFITM2 H2BC12L CCL15 DEFB130A P2RX7 CASP1 S100A14 CCL17 EBI3 NLRC4 CAMP IL10RB WFDC11 MBL2 PGLYRP4 ANXA3 TAB3 IL36RN IL36A TRIM7 CHMP3 LYST AZU1 DMBT1 DEFB109B IL33 DEFB127 F2 HLA-A CARD9 OSM ELANE ABCC9 CLEC7A RASGRP4 NCBP1 RIGI DEFB121 NT5C3A S100A8 GAPDH IFNA17 FCN3 TREM1 PRKCD TNFRSF14 ISG15 FCGR1A EXOC1 GBP4 IFNA7 SKP2 CASP4 IKBKE PF4V1 PLSCR1 IL27RA APOBEC3B UBL7 NFKBIZ LILRB1 CRP IFNL2 POLR3G F2RL1 IFNA16 WFDC9 CCL3L1 TBK1 DEFB113 VGF PPBP TNFSF11 TNFSF15 MMP7 C5AR1 TNFSF8 CCL19 DEFB130B LGALS4 AGBL5 ZNF175 TRIM15 RNASE1 ZNFX1 APOBEC3D CCL14 MARCHF2 GBP2 DNAJC3 DDX17 PLA2G1B ZBP1 WFDC10A DEFB108B TAB2 ACOD1 IL17D STING1 PGLYRP1 IL25 IL16 ADAR RNASE2 PQBP1 IL18 IRF2 GBP5 DAO TANK DEFA3 LCE3C MPO RNASE7 GSDMA IFIT3 IRF5 UNC93B1 LYG2 TNFSF9 TRIM32 G3BP1 IL22RA1 DEFB123 RELA DEFB119 TNFSF13 ABCF3 EPPIN RNASE11 GBP7 CLEC4C BCL2L1 CCL20 CD40 CCL16 WFDC10B RNASE9 DEFB114 IFNK SSC5D ACP5 H2BC11 VAMP8 BCL2 SYK SAMHD1 IFIT2 DHX16 ITCH GSDMC POLR3A ZDHHC1 RAB14 OAS3 IL17RA SLFN11 SHARPIN PCBP2 FADD CLEC4A MYD88 MORC3 HAMP CCL27 IFNA10 FCER1G TICAM1 IFI27 JAGN1 NLRC5 IKBKG DEFB126 DEFB1 JCHAIN IL1B IFITM1 IFNE CXCL6 CCL4L1 NOD2 BPIFA1 TNFSF14 MICA SENP7 CTSG PLCG2 DEFB128 TNFSF10 DDX56 REG3G IFNAR2 PRB3 KLRK1 TREM2 TLR8 IFNA2 RPL39 APOBEC3C RNASE8 XCL2 SLC11A1 SERINC3 TRIM34 IFNLR1 HMGB2 SMARCA5 TNFSF18 H2BC21 DEFB116 SERPINE1 NCBP3 TRAF6 TMF1 NLRP1 LPO SLFN13 CHGA SEMG1 RPL30 DDX60 CXCL12 ZCCHC3 DEFB104A TTC4 XIAP BNIP3L LCE3B DEFB131B HAVCR2 RNASE12 LEAP2 LYZ GSDMD PRF1 AQP1 FAU IFITM3 DEFB105A LYZL4 NAGK GALP KRT6A CSF2 IRF7 IFI44L ZMYND11 CCL21 TRIM41 POLR3E RNASE4 CASP7 ELMOD2 SPN ADARB1 CXCL9 EIF2AK2 OPRK1 WFDC5 IL1RN H2BC12 HERC5 RIPK2 CD160 IL23A STAB1 IFNG TRIM65 PML POLR3H CCL1 WFDC2 DROSHA TUSC2 FAM3A COLEC12 RNASE3 LYPD8 CD4 DEFA5 POLR3D SHFL UNC13D IFNA4 ATG7 DHX58 CX3CL1 TRIM31 LIF IL7R RBPJ TNF STAT2 PLA2G6 BNIP3 MX2 BCL10 CCL22 CXCL5 OASL OAS2 CSF3 CLEC6A OPTN USP44 IL36B DEFB132 KITLG KCNJ8 PHB2 IL10 PARP9 PGLYRP3 IFNB1 RAG2 APOBEC3F PI3 GBP6 ROMO1 CCL28 IL36G CXCL14 DHX36 AIM2 ADGRB1 NMBR DEFB118 GPAM STATH TRIM26 CSF1 FPR2 IRF3 CFP LCN2 CGAS IL6 IL20 CXCL16 CXCL8 USP29 UBE2W ZC3H12A RBCK1 MOV10 IRGM EXOSC4 DEFB107A IFI16 S100A12 TGFB2 DHX15 IL31 SLC15A2 IRF1 RNASEL TNFSF13B RTP4 SELP TIRAP XCL1 IFIT5 IFNA14 ANKRD17 HTN1 RNF135 IL6R SETD2 UMOD CXCL10 IRF8 EXOSC5 MR1 TLR7 CCL26 MID2 OAS1 HTN3 TRIM21 DEFB131A WFDC13 LTF RNF213 ADAM17 CNOT7 ATG16L1 TF

Column: ppat.1013667.s018.xlsx-Supplementary_Table_13-S13_Table_Differential_expression_analysis_for_antimicrobial_response_genes_and_cytokine_genes_in_whole_blood_RNA-seq_libraries
Genes (65): DEFA3 PML CXCL3 TLR3 SLPI S100A9 CXCL8 IFIT1 BCL3 FCER1G IL7R IFITM1 HP STAB1 PF4V1 TRIM6 ISG15 LPO CXCL2 IFIT3 PI3 NLRP6 RNASE3 LCN2 LTF EXOSC4 IFNGR2 SLC11A1 TRIM56 IFITM3 TGFB1 IFITM2 CEBPB ANXA3 F2RL1 FCN2 PGLYRP1 TNFSF14 S100A12 CAMP IFI6 RNASE1 S100A8 MPO LYPD8 BPI H2BC11 H2BC12L FCGR1A CCL24 IFI27 H2BC21 KLRK1 TNFRSF1A CXCL12 GBP6 RBCK1 CTSG RNASE2 H2BC12 CLEC4E RNASE10 PGLYRP2 ELANE APOBEC3B

Column: ppat.1013667.s025.xlsx-Supplementary_Table_20-S20_Table_Differential_expression_analysis_for_antimicrobial_response_genes_and_cytokine_genes_in_BALF_RNA-seq_libraries
Genes (41): RPL30 FGR RNF213 IFITM3 IL1B CXCL1 ISG20 FAU WFDC2 IFI6 H2BC12 IFIT2 RPSA SLPI HERC5 LYZ ISG15 HLA-A RNF31 ITGAX MX1 SLC11A1 IFIT3 BNIP3L PTPRC CEBPB S100A8 RAB1A NFKBIZ CXCL2 CASP4 PLSCR1 GBP5 MYD88 GBP1 S100A9 IFITM1 FCGR1A RSAD2 RPL39 FCER1G
